Paper: PMC11097134
Source: Rummagene, which extracts columns of genes from supplementary tables. Genes are given as human symbols even where the study used another organism, and not in the table's order.

Column: mi-04-04-00159.nxml-Table_I-Level; mi-04-04-00159.nxml-Table_II-Unnamed_0
Genes (5): C5, C3, C6, C4A, C7
